Source: Rummagene, which extracts columns of genes from supplementary tables. Genes are given as human symbols even where the study used another organism, and not in the table's order.

Genes (124): ACSL1 ACSL4 ACSL5 ADAMTS4 ADM AMPD3 ANPEP APOL1 APOL2 APOL3 APOL4 BDKRB1 BDKRB2 BIRC3 C3 CA12 CASP1 CCL2 CCL20 CCL7 CCL8 CD200 CD274 CD74 CDCP1 CFB CFH CH25H CHI3L1 COXFA4L3 CP CPM CTSS CXCL1 CXCL10 CXCL3 CXCL5 CXCL6 CXCL8 CXCL9 DDX60 DEPDC1 DTX3L EPSTI1 ESM1 GBP1 GBP3 GBP4 GBP5 GBP7 GCH1 GFPT2 GPR84 H2AC4 HAS2 HERC6 HILPDA HLA-DOA HLA-DPA1 HLA-DRA HLA-DRB1 HLA-DRB5 ICAM1 IDO1 IFI35 IFI44 IFI44L IFI6 IFIH1 IFIT1 IFIT2 IFIT3 IFIT5 IFITM1 IL1B IL32 IL6 IL7R IRF1 ITGA2 JUN LIF MLKL MMP1 MMP13 MMP3 MX1 NFKBIZ OAS1 OAS2 PARP14 PARP9 PBK PDCD1LG2 PLAAT4 PMAIP1 PRDM1 PSMB9 PTGS2 RAB27B RIGI RRM2 SAMD9L SAMHD1 SERPINA9 SERPINB2 SLAMF8 SLC16A6 SLC39A8 SOD2 STC1 STEAP2 TAP1 TF TFPI2 TGM2 TNFAIP2 TNFAIP3 TNFAIP6 TNFRSF11B TNFSF10 TOP2A TRIM21 ZC3H12A
Column: 12015_2020_10051_MOESM5_ESM.xlsx-Planilha1-Gene_Symbol
Caption: by the MLR exhibited at least a 2-fold decrease in the mRNAs levels of 3**1**  Upregulated mRNAs with a 5-fold change in expression in MSCs cocultured with an MLR. MSCs populations were analyzed after 3 days of culture in the absence (MSCs) or presence (MSCs t) of MLRs separated by a transwell membrane. Results were generated using the Affymetrix Microarrays Platform (PAM). (XLSX 18 kb)

Paper: PMC7667142
